Gene lists read by software from the paper's tables and supplementary files (Rummagene). Names were converted to human gene symbols, whatever the organism studied; row order is not kept.

Genes (7): ABCC4, CYP3A5, ERBB2, SLC22A1, UGT1A1, UGT1A6, UGT1A7
Column: 40959_2025_Article_340.nxml-Table_2-Gene_name

Paper: PMC12065287
